Paper: PMC6441863
Gene lists read by software from the paper's tables and supplementary files (Rummagene). Names were converted to human gene symbols, whatever the organism studied; row order is not kept.

Column: main.nxml--Unnamed_0
Caption: 95% confidence interval [CI], 0.667–0.862; OR = 23.61, 95% CI, 3.034–183.6; Fig. 2a and **Table 2**  Statistical evaluation of the performance of individual signature genes in the clinical cohortsaGeneC5AR1CD83ETV4FAM13AFKBP10GPRIN3LCKNR4A2PRSS21RGPD1SLC2A3SLFN2TMEM86BTRPV4YBX2Risk score
Genes (14): CD83 LCK TMEM86B SLC2A3 FKBP10 PRSS21 ETV4 C5AR1 GPRIN3 NR4A2 YBX2 FAM13A TRPV4 RGPD1
